Gene lists read by software from the paper's tables and supplementary files (Rummagene). Names were converted to human gene symbols, whatever the organism studied; row order is not kept.

Genes (6): CD79A, NCOR2, MS4A1, CD3E, JCHAIN, NKG7
Column: pone.0332440.s003.xlsx-avg_exp_and___cells-Unnamed_0; pone.0332440.s004.xlsx-avg_exp_and___cells-Unnamed_0

Genes (43): RPL18A, RPS29, FTH1, RPL10, RPL28, RPL7, HLA-B, RPS6, RPL21, RPS12, JCHAIN, RPS15A, RPS15, RPS3, RPL27A, MT-CO1, RPL19, RPL15, RPS3A, RPL13, RPS2, ACTB, RPS14, RPL41, MT-CO2, RPS4X, RPL11, RPL34, RPL3, MT-CO3, RPL17, RPS19, TMSB10, B2M, TMSB4X, RPL13A, RPS27A, RPS18, EEF1A1, RPLP1, RPL32, RPLP2, RPS27
Column: pone.0332440.s005.xlsx-top_50_potential_Soup_DF_Def_cs-Unnamed_0

Genes (20): LYZ, NCOR2, GNLY, CD79A, CD8A, MS4A1, NKG7, KLRB1, CD3D, HBB, PPBP, SLC4A10, MS4A7, IL3RA, CD3E, CD8B, CD4, CD14, MKI67, FCGR3A
Column: pone.0332440.s006.xlsx-sheet1-Unnamed_0

Genes (49): RPS3, MT-ND4, RPL3, HBA1, RPL32, RPL27A, RPL13, MT-CO2, RPL21, RPL11, RPL8, HBG2, HBG1, MT-CO1, PRDX2, HBA2, RPL26, RPS27A, RPLP2, RPL29, RPS23, RPS15A, RPLP1, AHSP, FTH1, RPS2, HBM, RPL18A, MT-CO3, RPL13A, RPS17, RPL10, RPL41, HSP90AA1, RPS6, RPL19, RPL37A, RPS14, RPL17, RPL7, RPS19, EEF1A1, PTMA, RPS18, RPL15, RPS12, RPS3A, RPL12, RPL7A
Column: pone.0332440.s014.xlsx-top_50_potential_Soup_Fetal_csv-Unnamed_0

Genes (8): HBM, HBA2, HBD, HBG1, HBA1, HBG2, HBB, HBZ
Column: pone.0332440.s020.pdf-1-HBQ1

Paper: PMC12459771
